Paper: PMC4372548
Source: Rummagene, which extracts columns of genes from supplementary tables. Genes are given as human symbols even where the study used another organism, and not in the table's order.

Column: pone.0121104.pdf-2-Gene
Genes (13): C1orf35 SEC16B PTAFR AGMAT KLF11 THEMIS2 GARIN4 TAS1R1 ASPM MAP7D1 OVGP1 ZNF362 PIK3C2B

Column: pone.0121104.pdf-7-Gene
Genes (6): ZNF835 ZNF264 SNX21 MTRF1L TRMT1 ZNF653
